Source: Rummagene, which extracts columns of genes from supplementary tables. Genes are given as human symbols even where the study used another organism, and not in the table's order.

Genes (6): ALDH1L1, ALDH4A1, EXT1, MDH2, PFN2, PRODH
Column: 41467_2018_7719_MOESM6_ESM.xlsx-Table_9-Unnamed_19
Caption: 1, raw results (knockouts and valves) of all simulations are available as Supplementary Data **2**  Supplementary Data 2

Genes (8): ALDH4A1, CXCL1, GLYAT, MDH2, PFN2, PRODH, TKT, TPI1
Column: 41467_2018_7719_MOESM6_ESM.xlsx-Table_12-Unnamed_20
Caption: 1, raw results (knockouts and valves) of all simulations are available as Supplementary Data **2**  Supplementary Data 2

Genes (15): ALDH1L1, ALDH4A1, CXCL1, FBXO3, GLYAT, MDH2, ME1, ME2, MOXD1, MTHFD1, PFN2, PRODH, RPE, TKTL1, TPI1
Column: 41467_2018_7719_MOESM6_ESM.xlsx-Table_16-Unnamed_19
Caption: 1, raw results (knockouts and valves) of all simulations are available as Supplementary Data **2**  Supplementary Data 2

Paper: PMC6294006
